Paper: PMC9802031
Gene lists read by software from the paper's tables and supplementary files (Rummagene). Names were converted to human gene symbols, whatever the organism studied; row order is not kept.

Column: v1.xml-Table_1-Gene_or_Non-coding_region
Genes (17): CPT2, SMARCC1, GATD3, NOLC1, NOL12, MRPS21, RPL29, ZBTB26, ACTN1, PPIL4, TRMT10C, URM1, CDC16, COQ10B, MRPS31, DCAF7, RPL27A
